Source: Rummagene, which extracts columns of genes from supplementary tables. Genes are given as human symbols even where the study used another organism, and not in the table's order.

Genes (6): STC2 AKR1B10 SLC7A11 NGB JPH1 STC1
Column: pone.0066047.s005.docx-0-Genes_with_increased_expression_in_tumors_with_metastatic_potential
Caption: for these 19 discriminant genes (both metastases and stage related) and four control genes (**Table S1**)  24-gene panel used to develop prognostic signature for metastatic behavior in thymomas. Bold genes are those included in the final nine-gene predictor. Of note, these nine genes were all included in the panel of ten genes identified as associated with metastases in the PAM signature developed using microarrays.(DOCX)  Click here for additional data file

Genes (13): SCUBE2 DACT3 MAB21L2 FCGBP LEPR PRRX1 PDGFRL COL11A1 RSPO3 ADGRV1 SLC9A2 SERPINF1 LCA5
Column: pone.0066047.s005.docx-0-Genes_with_decreased_expression_in_tumors_with_metastatic_potential

Paper: PMC3722217
